Gene lists read by software from the paper's tables and supplementary files (Rummagene). Names were converted to human gene symbols, whatever the organism studied; row order is not kept.

Genes (19): AXIN2, BRCA2, BRD3, CBFA2T3, CREB3L2, DDR2, DDX6, ETV6, ITGAV, KDM5A, KMT2A, LMNA, MAP3K1, NCOR2, NT5C2, PCM1, RPL10, RPL22, SFPQ
Column: advancesADV2021004854-suppl2.xlsx-ST2-Name
Caption: Click here for additional data file

Paper: PMC9198944
